Paper: PMC12752431
Source: Rummagene, which extracts columns of genes from supplementary tables. Genes are given as human symbols even where the study used another organism, and not in the table's order.

Column: 40813_2025_Article_474.nxml-Table_2-Genes
Genes (7): CD36 ACLY SLC27A1 SLC2A4 FABP4 LIPE LPL
